Paper: PMC11975261
Gene lists read by software from the paper's tables and supplementary files (Rummagene). Names were converted to human gene symbols, whatever the organism studied; row order is not kept.

Column: BAB-72-377-s001.docx-0-Hit_in_Query_List
Genes (6): ACTB, EDN1, IGF1, LMNA, NPPB, TTN

Column: BAB-72-377-s001.docx-2-Hit_in_Query_List
Genes (5): ACTB, EDN1, IGF1, LMNA, TTN
